Paper: PMC10287976
Source: Rummagene, which extracts columns of genes from supplementary tables. Genes are given as human symbols even where the study used another organism, and not in the table's order.

Column: DataSheet1.docx-0-Genename
Caption: Click here for additional data file
Genes (173): A1CF, ACTB, ACTL6A, ACTL6B, ACTR2, ACTR3, ACTR3B, ACTR5, ACTR6, ACTR8, ADNP, AEBP2, AHCTF1, AICDA, AIRE, AKAP1, ALKBH1, ALKBH3, ANP32A, ANP32B, ANP32E, APBB1, APEX1, APOBEC1, APOBEC2, APOBEC3A, APOBEC3B, APOBEC3C, APOBEC3D, APOBEC3F, APOBEC3G, APOBEC3H, ARID1A, ARID1B, ARID2, ARID3A, ARID3B, ARID3C, ARID4A, ARID4B, ARID5A, ARID5B, ARRB1, ASCL1, ASCL2, ASF1A, ASF1B, ASH1L, ASH2L, ASXL1, ASXL2, ASXL3, ATAD2, ATAD2B, ATF2, ATF7IP, ATM, ATN1, ATR, ATRX, ATXN7, ATXN7L3, AURKA, AURKB, AURKC, BABAM1, BABAM2, BACC1, BAG6, BAHD1, BANF1, BANF2, BANP, BAP1, BARD1, BAZ1A, BAZ1B, BAZ2A, BAZ2B, BBX, BCL10, BCOR, BCORL1, BMAL1, BMI1, BOD1, BPTF, BRCA1, BRCA2, BRCC3, BRD1, BRD2, BRD3, BRD4, BRD7, BRD8, BRD9, BRDT, BRMS1, BRMS1L, BRPF1, BRPF3, BRWD1, BRWD3, BTAF1, BUB1, CARM1, CBX1, CBX2, CBX3, CBX4, CBX5, CBX6, CBX7, CBX8, CDC6, CDC73, CDK1, CDK17, CDK2, CDK3, CDK5, CDK7, CDK9, CDY1, CDY2A, CDYL, CDYL2, CECR2, CENPC, CHAF1A, CHAF1B, CHD1, CHD1L, CHD2, CHD3, CHD4, CHD5, CHD6, CHD7, CHD8, CHD9, CHEK1, CHMP1A, CHMP1B, CHRAC1, CHTOP, CHUK, CIC, CIRSR, CIT, CLNS1A, CLOCK, CRB2, CREBBP, CSNK2A1, CTBP1, CTBP2, CTCF, CTCFL, CTR9, CUL1, CUL2, CUL3, CUL4A, CUL4B, CUL5, CXXC1, DAPK3, DAXX, DBF4, DBF4B, RIOX1

Column: DataSheet1.docx-0-Genename_1
Caption: Click here for additional data file
Genes (173): ABRAXAS1, ABRAXAS2, DDB1, DDB2, DDX21, DDX50, DEK, DHX30, DIDO1, DMAP1, DNAJC1, DNAJC2, DND1, DNMT1, DNMT3A, DNMT3B, DNMT3L, DNTT, DNTTIP2, DOT1L, DPF1, DPF2, DPF3, DPPA3, DPY30, DR1, DTX3L, DUSP1, DZIP3, E2F6, EED, EHMT1, EHMT2, EID1, EID2, EID2B, ELP1, ELP2, ELP3, ELP4, ELP5, ELP6, EMSY, ENY2, EP300, EP400, EPC1, EPC2, ERBB4, ERCC6, ERCC6L, ERCC6L2, EXOSC1, EXOSC2, EXOSC3, EXOSC4, EXOSC5, EXOSC6, EXOSC7, EXOSC8, EXOSC9, EYA1, EYA2, EYA3, EYA4, EZH1, EZH2, FBL, FBRS, FBRSL1, FBXL19, FMR1, FOXA1, FOXO1, FOXP1, FOXP2, FOXP3, FOXP4, FTO, FXR1, FXR2, GABRG1, GADD45A, GADD45B, GADD45G, GATAD1, GATAD2A, GATAD2B, GFI1, GFI1B, GLYATL1, GLYR1, GSE1, GTF2I, GTF3C1, GTF3C4, HASPIN, HAT1, HBP1, HCFC1, HCFC2, HDAC1, HDAC10, HDAC11, HDAC2, HDAC3, HDAC4, HDAC5, HDAC6, HDAC7, HDAC8, HDAC9, HDGF, HELLS, HIF1AN, HINFP, HIRA, HIRIP3, HJURP, HLCS, HLTF, HMG20A, HMG20B, HMGA1, HMGA2, HMGB1, HMGB2, HMGB3, HMGN1, HMGN2, HMGN3, HMGN4, HMGN5, HNF1A, HNRNPA1, HP1BP3, HR, HSPA1A, HUWE1, IDH1, IDH2, IFIT3, IGFBP7, IKZF1, IKZF3, ING1, ING2, ING3, ING4, ING5, INO80, INO80B, INO80C, INO80D, INO80E, JADE1, JADE2, JADE3, JAK2, JARID2, JDP2, JMJD1C, JMJD4, JMJD6, JMJD7, JMJD8, JPT1, KANSL1, KANSL2, KANSL3, KAT2A, KAT2B, KAT5

Column: DataSheet1.docx-0-Genename_2
Caption: Click here for additional data file
Genes (172): KAT6A, KAT6B, KAT7, KAT8, KDM1A, KDM1B, KDM2A, KDM2B, KDM3A, KDM3B, KDM4A, KDM4B, KDM4C, KDM4D, KDM4E, KDM5A, KDM5B, KDM5C, KDM5D, KDM6A, KDM6B, KDM7A, KDM8, KEAP1, KMT2A, KMT2B, KMT2C, KMT2D, KMT2E, KMT5A, KMT5B, KMT5C, L3MBTL1, L3MBTL2, L3MBTL3, L3MBTL4, LAS1L, LBR, LEO1, LMNA, LMNB1, LMNB2, LRWD1, MAP3K7, MAPKAPK3, MASTL, MAX, MAZ, MBD1, MBD2, MBD3, MBD4, MBD5, MBD6, MBIP, MBTD1, MCRS1, MDC1, MDM2, MDM4, MEAF6, MECOM, MECP2, MEN1, MGA, MGMT, MIER1, MIER2, MIER3, MIS18BP1, MLLT1, MLLT10, MLLT3, MLLT6, MOCS1, MORF4L1, MORF4L2, MOV10, MPHOSPH8, MRGBP, MSH6, MSL1, MSL2, MSL3, MST1, MTA1, MTA2, MTA3, MTF2, MYBBP1A, MYO1C, MYSM1, NAA60, NAP1L1, NAP1L2, NAP1L3, NAP1L4, NAP1L5, NASP, NAT10, NBN, NCOA1, NCOA2, NCOA3, NCOA4, NCOA5, NCOA6, NCOA7, NCOR1, NCOR2, NEK6, NEK9, NFRKB, NFYB, NFYC, NIPBL, NOC2L, NPAS2, NPM1, NPM2, NSD1, NSL1, NUCLEOLIN, OGA, OGT, ORC1, ORC2, PADI1, PADI2, PADI3, PADI4, PAF1, PAGR1, PAK2, PARG, PARP1, PARP2, PARP3, PARP4, PATZ1, PAXIP1, PBK, PBRM1, PCGF1, PCGF2, PCGF3, PCGF5, PCGF6, PCNA, PDP1, PDS5A, PDS5B, PELP1, PES1, PHC1, PHC2, PHC3, PHF1, PHF10, PHF12, PHF13, PHF14, PHF19, PHF2, PHF20, PHF20L1, PHF21A, PHF21B, PHF23, PHF3, PHF6, RIOX2

Column: DataSheet1.docx-0-Genename_3
Caption: Click here for additional data file
Genes (173): PHF7, PHF8, PHIP, PIWIL4, PKM, PKN1, POGZ, POLE3, PPARGC1A, PPM1G, PPP2CA, PPP4C, PPP4R2, PPP4R3A, PPP4R3B, PPP4R3C, PRC1, PRDM1, PRDM10, PRDM11, PRDM12, PRDM13, PRDM14, PRDM15, PRDM16, PRDM2, PRDM4, PRDM5, PRDM6, PRDM7, PRDM8, PRDM9, PRKAA1, PRKAA2, PRKAB1, PRKAB2, PRKAG1, PRKAG2, PRKAG3, PRKCA, PRKCB, PRKCD, PRKDC, PRMT1, PRMT2, PRMT3, PRMT5, PRMT6, PRMT7, PRMT8, PRMT9, PRPF31, PRR12, PRR14, PSIP1, PWWP2B, PYGO1, PYGO2, RAC3, RAD51, RAD54B, RAD54L, RAD54L2, RAG1, RAG2, RAI1, RARA, RB1, RBBP4, RBBP5, RBBP7, RBP1, RBX1, RCC1, RCOR1, RCOR2, RCOR3, REST, REV1, RING1, RIT1, RLIM, RMI1, RNF168, RNF17, RNF2, RNF20, RNF40, RNF8, RPS6KA3, RPS6KA4, RPS6KA5, RRP8, RSAD1, RSF1, RTF1, RUVBL1, RUVBL2, RYBP, SAFB, SAP130, SAP18, SAP25, SAP30, SAP30L, SATB1, SATB2, SCMH1, SCML1, SCML2, SCML4, SENP1, SENP3, SET, SETBP1, SETD1A, SETD1B, SETD2, SETD3, SETD4, SETD5, SETD6, SETD7, SETD9, SETDB1, SETDB2, SETMAR, SF3B1, SF3B3, SFMBT1, SFMBT2, SFPQ, SGF29, SHPRH, SIN3A, SIN3B, SIRT1, SIRT2, SIRT3, SIRT4, SIRT5, SIRT6, SIRT7, SKP1, SLF1, SMARCA1, SMARCA2, SMARCA4, SMARCA5, SMARCAD1, SMARCAL1, SMARCB1, SMARCC1, SMARCC2, SMARCD1, SMARCD2, SMARCD3, SMARCE1, SMC1A, SMCHD1, SMYD1, SMYD2, SMYD3, SMYD4, SMYD5, SNAI2, SND1, SP1, SP100, SP110, SP140, SPEN, SPOP

Column: DataSheet1.docx-0-Genename_4
Caption: Click here for additional data file
Genes (174): NSD2, NSD3, SRCAP, SRRM2, SRSF1, SRSF3, SS18L1, SS18L2, SSRP1, STK31, STK4, SUDS3, SUPT16H, SUPT3H, SUPT6H, SUPT7L, SUV39H1, SUV39H2, SUZ12, SYNCRIP, TADA1, TADA2A, TADA2B, TADA3, TAF1, TAF10, TAF12, TAF1L, TAF2, TAF3, TAF4, TAF5, TAF5L, TAF6, TAF6L, TAF7, TAF8, TAF9, TAF9B, TBL1XR1, TCF4, TDG, TDRD1, TDRD12, TDRD3, TDRD5, TDRD7, TDRD9, TDRKH, TERF1, TERF2, TET1, TET2, TET3, TEX10, TFDP1, TFF1, TFPT, TLE1, TLE2, TLE4, TLK1, TLK2, TNP1, TNP2, TONSL, TOP2A, TOP2B, TOPBP1, TOX, TOX2, TOX3, TOX4, TP53, TP53BP1, TRDMT1, TRIM16, TRIM24, TRIM27, TRIM28, TRIM33, TRRAP, TSPY1, TSPYL1, TSPYL2, TSPYL4, TSPYL5, TSPYL6, TSSK6, TTF2, TTK, TXN2, TYW5, UBE2A, UBE2B, UBE2D1, UBE2D3, UBE2E1, UBE2H, UBE2N, UBE2T, UBN1, UBR2, UBR5, UBR7, UBTF, UCHL5, UHRF1, UHRF2, UIMC1, UNK, USP11, USP12, USP15, USP16, USP17L2, USP21, USP22, USP3, USP36, USP44, USP46, USP49, USP7, UTY, VDR, VEZF1, VPS72, VRK1, WAC, WDR5, WDR77, WDR82, WSB2, XRCC1, YAF2, YEATS2, YEATS4, YWHAB, YWHAE, YWHAZ, YY1, ZBTB16, ZBTB24, ZBTB33, ZBTB38, ZBTB4, ZBTB7C, ZCWPW1, ZCWPW2, ZFAT, ZFP57, ZGPAT, ZHX1, ZHX2, ZHX3, ZMYM1, ZMYM2, ZMYM3, ZMYM4, ZMYM5, ZMYM6, ZMYND11, ZMYND8, ZNF217, ZNF516, ZNF532, ZNF541, ZNF592, ZNF687, ZNF711, ZNHIT1, ZRANB3, ZZZ3

Column: DataSheet1.docx-1-Genename
Caption: Click here for additional data file
Genes (111): ACTB, ACTR3, ANP32E, APBB1, APOBEC3D, APOBEC3G, ARID5A, ATAD2, AURKA, BAP1, BAZ1A, BAZ1B, BRD3, BRPF1, BUB1, CBX3, CDC6, CDK2, CDK5, CDYL2, CHD7, CHRAC1, CTBP1, CTCFL, CUL1, CXXC1, DAXX, DHX30, EED, EHMT2, ENY2, EXOSC4, EXOSC8, EYA4, EZH2, FOXP4, FXR1, HDAC10, HDAC11, HDAC4, HDAC6, HDAC8, HIF1AN, HMGA2, HMGB3, IDH2, IGFBP7, IKZF3, JARID2, LEO1, MAPKAPK3, MASTL, MBD2, MBD5, MDC1, MLLT1, NASP, NBN, NCOA2, NEK9, PADI1, PAF1, PARP2, PARP3, PARP4, PCNA, PHC2, PHF1, PHF20L1, PRDM1, PRDM11, PRDM12, PRKCD, PRKDC, PRPF31, RAD54B, RBX1, RCOR2, RING1, RUVBL1, SAP18, SAP30, SATB1, SATB2, SETBP1, SF3B3, SFMBT1, SIRT3, SMARCA5, SMARCC1, SMARCD3, SMYD3, STK4, TAF2, TAF5, TDRD1, TERF1, TFDP1, TFPT, TOP2A, TSPYL5, UBE2E1, UBE2T, USP11, YWHAB, YWHAZ, ZCWPW1, ZHX3, ZMYND8, ZNF687, ZNHIT1
